Gene lists read by software from the paper's tables and supplementary files (Rummagene). Names were converted to human gene symbols, whatever the organism studied; row order is not kept.

Genes (19): ADAM28, AGPAT4, B4GALT6, CCDC80, DENND1B, FMN1, FUT4, LRIG1, MAML3, MEF2C, MMP1, NTN4, PIWIL4, RAB3B, STC1, SULT1C2, TGFB2, ZC3H12B, ZC4H2
Column: CAM4-13-e70124-s010.docx-0-Gene_symbol

Genes (18): ACE2, AKR1B10, ALDH1A1, ATP7B, C3orf85, CCDC198, CYP2C9, DMKN, DPYD, DQX1, DSEL, HLA-DMB, IGFL2, MEP1A, MMP9, NEB, PADI2, PPL
Column: CAM4-13-e70124-s010.docx-1-Gene_symbol

Paper: PMC11331593
